Paper: PMC12537249
Source: Rummagene, which extracts columns of genes from supplementary tables. Genes are given as human symbols even where the study used another organism, and not in the table's order.

Column: medi-104-e45050.nxml-Table_4-Gene_symbol
Genes (10): AKT1, ALB, EGFR, IL1B, IL6, JUN, SRC, STAT3, TNF, TP53
